Gene lists read by software from the paper's tables and supplementary files (Rummagene). Names were converted to human gene symbols, whatever the organism studied; row order is not kept.

Genes (301): ABCA12, ABCC2, ACAN, ACOT7, ADAMTS15, ADAMTS16, ADAMTS6, AKAP12, AKAP19, AKAP7, AMY2B, ANKFN1, ANKRD26, ANKRD31, ANKRD36, ANKRD36C, AP1S3, AP3M1, ARHGAP11A, ARHGDIB, ASPM, ATAD2, ATAD5, ATP7A, ATP8A2, BIRC3, BMI1, BMP2K, BRCA2, BRINP2, C18orf54, CACNA1D, CAMK2B, CCNE2, CD37, CDC14A, CDH8, CEACAM19, CEP57L1, CFAP418, CIT, CKAP2L, CLDN11, CLEC18C, CMTM1, CNR2, CNTF, CNTNAP3C, COL13A1, COL6A3, CP, CRAMP1, CREB5, CYP26B1, CYP4X1, DCST2, DDAH1, DDIAS, DENND5B, DIAPH3, DNAI7, DNAJB7, DPT, DSEL, DYSF, E2F7, EBAG9, EBF1, EFCAB3, EGFR, EIF4EBP3, ELOVL7, EPHA5, ERBB3, ERCC6L, ESCO2, F2RL1, FAM111B, FAM13C, FAM161A, FGFRL1, FIRRM, FLVCR1, FNDC3A, FNDC5, FOSB, FOXC2, FOXD4, FOXL3, FREM2, FRMPD3, FSBP, FSIP1, GALNT4, GFAP, GFRA2, GHR, GMPR, GOLGA8M, GPR39, GPR75, GPSM2, GRHL1, GRIK1, GRIN2A, GRIN2B, GSTCD, GVQW3, H2AC11, H2BC4, H3C14, H3C15, H4C14, HECW2, HEG1, HSFX2, HYDIN, IFI30, IFI44L, IGSF9B, IL17B, IL1A, IL31RA, IL32, IL7, INTS2, ITGB8, KBTBD8, KCNH1, KCNIP4, KCNQ5, KCNRG, KIF14, KIF24, KLF5, KNL1, KRT7, KTI12, LCN2, LIN54, LIN9, LIPG, LNX1, LOC122539214, LOC127814297, LOC389831, LRFN5, LRRC17, LRRTM2, LSP1, LTB4R2, LYPD8, MAFF, MCM3, MGAM2, MILR1, MIS18A, MKI67, MTCL3, MYCBP2, NAP1L3, NCR3LG1, NDNF, NEGR1, NHS, NID2, NOSTRIN, NOTCH2, NPTX1, NR4A3, NTNG1, NUDT3, NUTM2A, NXT2, OASL, OPRD1, PATL2, PCDHA11, PCDHA6, PCDHGA5, PCDHGB3, PDCD1LG2, PHC3, PITPNM2, PIWIL4, PLCB1, PLCXD2, PLEKHA5, PLEKHS1, PLK4, POLH, POLQ, PPAN-P2RY11, PRICKLE4, PRKCH, PROX1, PRSS3, PTCH1, PTGS2, RAB27B, RAMACL, RAP1B, RAPH1, RBL1, RBM12B, RBM15, REL, RGPD5, RIMBP3, RIMBP3C, RLN2, RPL17-C18orf32, RRM2, RTL9, RUMY3, SAMD15, SCARA3, SCN3A, SEPTIN10, SERPINE1, SERTAD4, SETBP1, SFRP4, SFT2D3, SGK2, SH3RF2, SHPRH, SLC14A1, SLC18A1, SLC2A10, SLC34A3, SLC35B2, SLC39A6, SLFN13, SMC4, SMYD1, SOCS1, SP4, SPATA22, SPATA9, SPDYE2, SPIN4, ST6GALNAC3, ST8SIA4, STRC, SULT1A4, SYNC, SYNE2, TBC1D10C, TDRD6, TGFBI, THSD4, TIAM1, TMED7-TICAM2, TMEM255B, TMEM52, TMPPE, TNFAIP3, TOX3, TPM4, TRIO, TSLP, TSPAN1, TTF2, TTK, TUBB1, TYRP1, USP37, VAMP3, VANGL1, VEGFC, VGLL3, WDR12, WNT5A, XKR5, XRCC2, ZBED6, ZBTB20, ZNF20, ZNF215, ZNF257, ZNF280C, ZNF292, ZNF367, ZNF417, ZNF430, ZNF540, ZNF559-ZNF177, ZNF587, ZNF611, ZNF624, ZNF678, ZNF699, ZNF704, ZNF714, ZNF724, ZNF805, ZNF813, ZNF892, ZNF93, ZXDA
Column: JCMM-27-1806-s002.xls-shRNA_SNHG1_VS_CTR_down-Gene_id
Caption: control cells, there were 558 upregulated and 538 downregulated genes in SNHG1‐deficient cells (Table **S3**)  Table S3  Click here for additional data file

Genes (300): ABCA12, ABCC2, ACAN, ACOT7, ADAMTS15, ADAMTS16, ADAMTS6, AKAP12, AKAP19, AKAP7, AMY2B, ANKFN1, ANKRD26, ANKRD31, ANKRD36, ANKRD36C, AP1S3, AP3M1, ARHGAP11A, ARHGDIB, ASPM, ATAD2, ATAD5, ATP7A, ATP8A2, BIRC3, BMI1, BMP2K, BRCA2, BRINP2, C18orf54, C8orf44-SGK3, CACNA1D, CAMK2B, CCNE2, CD37, CDC14A, CDH8, CEACAM19, CEP57L1, CFAP418, CIT, CKAP2L, CLDN11, CLEC18C, CMTM1, CNR2, CNTF, COL13A1, COL6A3, CP, CRAMP1, CREB5, CYP26B1, CYP4X1, DCST2, DDAH1, DDIAS, DENND5B, DHFR, DIAPH3, DNAI7, DNAJB7, DPT, DSEL, DYSF, E2F7, EBAG9, EBF1, EFCAB3, EGFR, EIF4EBP3, ELOVL7, EPHA5, ERBB3, ERCC6L, ESCO2, F2RL1, FAM111B, FAM13C, FAM161A, FGFRL1, FIRRM, FLVCR1, FNDC3A, FNDC5, FOSB, FOXC2, FOXD4, FREM2, FRMPD3, FSBP, FSIP1, GALNT4, GFAP, GFRA2, GHR, GMPR, GOLGA8M, GPR39, GPR75, GPSM2, GRHL1, GRIK1, GRIN2A, GRIN2B, GSTCD, H2AC11, H3C14, H3C15, H4C14, HECW2, HEG1, HSFX2, HYDIN, IFI30, IFI44L, IGSF9B, IL17B, IL1A, IL31RA, IL32, IL7, INTS2, ITGB8, KBTBD8, KCNH1, KCNIP4, KCNQ5, KCNRG, KIF14, KIF24, KLF5, KNL1, KRT7, KTI12, LCN2, LIN54, LIN9, LIPG, LNX1, LRFN5, LRRC17, LRRTM2, LSP1, LTB4R2, LYPD8, MAFF, MCM3, MGAM2, MICOS10-NBL1, MILR1, MIS18A, MKI67, MTCL3, MYCBP2, NAP1L3, NCR3LG1, NDNF, NEGR1, NHS, NID2, NOSTRIN, NOTCH2, NPTX1, NR4A3, NTNG1, NUDT3, NUTM2A, NXT2, OASL, OPRD1, PALM2AKAP2, PATL2, PCDHA11, PCDHA6, PCDHGA5, PCDHGB3, PDCD1LG2, PDPK1, PHC3, PITPNM2, PIWIL4, PLCB1, PLCXD2, PLEKHA5, PLEKHS1, PLK4, POLH, POLQ, POLR2J2, PPAN-P2RY11, PRICKLE4, PRKCH, PROX1, PRSS3, PTCH1, PTGS2, RAB27B, RAMACL, RAP1B, RAPH1, RBL1, RBM12B, RBM15, REL, RGPD5, RIMBP3, RIMBP3C, RLN2, RPL17-C18orf32, RRM2, RTL9, RUMY3, SAMD15, SCARA3, SCN3A, SEPTIN10, SERPINE1, SERTAD4, SETBP1, SFRP4, SFT2D3, SGK2, SH3RF2, SHPRH, SLC14A1, SLC18A1, SLC2A10, SLC34A3, SLC35B2, SLC39A6, SLFN13, SMC4, SMYD1, SOCS1, SP4, SPATA22, SPATA9, SPDYE2, SPIN4, ST6GALNAC3, ST8SIA4, STPG4, STRC, SULT1A4, SYNC, SYNE2, TBC1D10C, TDRD6, TGFBI, THSD4, TIAM1, TMED7-TICAM2, TMEM255B, TMEM52, TMPPE, TNFAIP3, TOX3, TPM4, TRIO, TSLP, TSPAN1, TTF2, TTK, TUBB1, TYRP1, USP37, VAMP3, VANGL1, VEGFC, VGLL3, WDR12, WNT5A, XKR5, XRCC2, ZBED6, ZBTB20, ZNF20, ZNF215, ZNF257, ZNF280C, ZNF292, ZNF367, ZNF417, ZNF430, ZNF540, ZNF559-ZNF177, ZNF587, ZNF611, ZNF624, ZNF678, ZNF699, ZNF704, ZNF714, ZNF724, ZNF805, ZNF813, ZNF93, ZXDA
Column: JCMM-27-1806-s002.xls-shRNA_SNHG1_VS_CTR_down-Gene_name
Caption: control cells, there were 558 upregulated and 538 downregulated genes in SNHG1‐deficient cells (Table **S3**)  Table S3  Click here for additional data file

Genes (318): A2M, ABCA3, ABCG1, ABHD1, ABHD14A-ACY1, ABLIM2, ADAM33, ADAMTSL1, ADCY5, ADGRE3, ADGRV1, ADPRHL1, ALDH1A1, ANGPTL7, ANO9, AOC2, APOC1, APOE, AQP1, ARL5C, ARMH1, ASPNAT, ATF7-NPFF, ATOH7, ATP1A3, ATP8A1, AUTS2, BCL7A, BEST4, BICDL1, C1QL4, C1orf226, C1orf50, C2orf81, CA2, CACNA1H, CAMKMT, CAMSAP3, CAPN3, CARMIL2, CARMIL3, CASR, CATSPER1, CCDC3, CCNI2, CD14, CD207, CD36, CDC42EP2, CDHR3, CDKN1C, CDKN2A, CDKN2C, CDNF, CECR2, CELF6, CFAP161, CFAP298-TCP10L, CFAP91, CFP, CHDH, CILP2, CNBD2, CNTNAP2, COL15A1, COL28A1, COL2A1, COL9A1, CORO2B, CORT, CPXM2, CRYBA2, CSPG5, CXCL3, CYBA, CYP39A1, CYP4F11, CYSRT1, DCAF4L2, DHH, DIPK1B, DMKN, DNAJC12, DPYSL5, DRC1, DSC3, DSP, DYNLT2, EFNB3, ELN, EMID1, ENO4, EPB41L3, EPHB1, EVPL, FABP5, FAF1, FAM167B, FAM20A, FBLIM1, FBXO2, FGL2, FKBP1B, FLNC, FLT4, FMOD, FNDC11, FOXF1, FOXH1, FPGT-TNNI3K, FUOM, FXYD7, FYB1, GAGE1, GAGE12C, GAGE12D, GALNT3, GARIN5A, GDF1, GFI1B, GGT1, GJB1, GLB1L2, GLYATL2, GOLGA8T, GPD1, GPRASP2, GRAP2, GRID2IP, GYG2, H4C15, HAND2, HEPACAM, HID1, HOOK1, HOXA13, HOXA7, HPS1, HS3ST4, IFNAR2-IL10RB, IGF2BP1, IGFBP3, IGFBP4, IL12RB1, IL20RB, IL21R, IRS4, ITIH4, IZUMO4, JPH3, JUP, KANK3, KCNH3, KCNJ10, KCNK15, KDR, KIF1A, KLF15, KLRG1, LGALS3, LGI3, LHFPL3, LINGO2, LMTK3, LOC112267897, LOC400499, LPIN3, LRMDA, LRP3, LRRC24, LRRC73, LSMEM1, LY6G5C, LYRM9, MAP4K1, MAPK8IP2, MATN2, MDGA1, MERTK, MFSD2B, MKRN2OS, MLXIPL, MMP23B, MORN3, MRPL23, MTARC1, MYCL, MYH3, MYT1, NDUFC2-KCTD14, NFE2, NHLH1, NIM1K, NKAIN3, NKPD1, NKX2-5, NNMT, NPAS1, NPB, NPIPB2, NR1I2, NRIP2, NRN1, NTN5, NUP210, OVGP1, PALM, PALM3, PAX6, PCSK1N, PCSK6, PEAR1, PEBP4, PEG3, PEX11G, PITX1, PKD2L2, PLAC9, PLCB2, PLXDC1, PMFBP1, PNCK, POU4F1, PRDM16, PRELP, PRKCQ, PRSS33, PTPRCAP, PTX3, RASD1, RASL10B, RASL11A, RBPMS2, RCOR2, REP15, RGR, RGS10, RGS4, RHD, RIMBP3B, RNASE1, RPL3L, RPRM, RPS10-NUDT3, RSPH9, RTBDN, RTN4R, RTN4RL1, SAA1, SALL4, SCN7A, SEC14L5, SERPINA3, SERPINF1, SFTPC, SH2B2, SIM2, SLAMF8, SLC12A5, SLC18A2, SLC24A2, SLC29A4, SLC2A4, SLC2A6, SLC38A3, SLC43A1, SLC44A3, SLC7A9, SMIM10L2B, SMIM11, SNX22, SOD3, SPACDR, SPAG4, SPATC1, SPINT2, SPON2, SSC4D, SSX2, STAC2, STX1B, SYN2, TBC1D28, TBC1D3C, TBX19, TCP10L, TEX22, TLCD4-RWDD3, TM4SF20, TMC6, TMEM145, TMEM151B, TNNI1, TNNI3, TPPP3, TRIM6-TRIM34, TRIM63, TSPAN10, TUBB4A, TYW1B, UCN, USP2, UTS2B, VIL1, VSIR, WDR86, WNK2, WNT10A, WNT10B, XKR4, ZIC2, ZIC5, ZNF284, ZNF358, ZNF404, ZNF607, ZNF716, ZP1
Column: JCMM-27-1806-s002.xls-shRNA_SNHG1_VS_CTR_UP-Gene_id
Caption: control cells, there were 558 upregulated and 538 downregulated genes in SNHG1‐deficient cells (Table **S3**)  Table S3  Click here for additional data file

Genes (314): A2M, ABCA3, ABCG1, ABHD1, ABHD14A-ACY1, ABLIM2, ADAM33, ADAMTSL1, ADCY5, ADGRE3, ADGRV1, ADPRHL1, ALDH1A1, ANGPTL7, ANO9, AOC2, APOC1, APOE, AQP1, ARL5C, ARMH1, ASPNAT, ATOH7, ATP1A3, ATP8A1, AUTS2, BCL7A, BEST4, BICDL1, C1QL4, C1orf226, C1orf50, C2orf81, CA2, CACNA1H, CAMKMT, CAMSAP3, CAPN3, CARMIL2, CARMIL3, CASR, CATSPER1, CCDC3, CCNI2, CD14, CD207, CD36, CDC42EP2, CDHR3, CDKN1C, CDKN2A, CDKN2C, CDNF, CECR2, CELF6, CFAP161, CFAP91, CFP, CHDH, CILP2, CNBD2, CNTNAP2, COL15A1, COL28A1, COL2A1, COL9A1, CORO2B, CORT, CPXM2, CRYBA2, CSPG5, CXCL3, CYBA, CYP39A1, CYP4F11, CYSRT1, DCAF4L2, DHH, DIPK1B, DMKN, DNAJC12, DPYSL5, DRC1, DSC3, DSP, DYNLT2, EFNB3, ELN, EMID1, ENO4, EPB41L3, EPHB1, EVPL, FABP5, FAF1, FAM167B, FAM20A, FBLIM1, FBXO2, FGL2, FKBP1B, FLNC, FLT4, FMOD, FNDC11, FOXF1, FOXH1, FPGT-TNNI3K, FUOM, FXYD7, FYB1, GAGE1, GAGE12C, GAGE12D, GALNT3, GARIN5A, GDF1, GFI1B, GGT1, GJB1, GLB1L2, GLYATL2, GOLGA8T, GPD1, GPRASP2, GRAP2, GRID2IP, GYG2, H4C15, HAND2, HEPACAM, HID1, HOOK1, HOXA13, HOXA7, HPS1, HS3ST4, IGF2BP1, IGFBP3, IGFBP4, IL12RB1, IL20RB, IL21R, IRS4, ITIH4, IZUMO4, JPH3, JUP, KANK3, KCNH3, KCNJ10, KCNK15, KDR, KIF1A, KLF15, KLRG1, LGALS3, LGI3, LHFPL3, LINGO2, LMTK3, LPIN3, LRMDA, LRP3, LRRC24, LRRC73, LSMEM1, LY6G5C, LYRM9, MAP4K1, MAPK8IP2, MATN2, MDGA1, MERTK, MFSD2B, MKRN2OS, MLXIPL, MMP23B, MORN3, MRPL23, MTARC1, MYCL, MYH3, MYT1, NDUFC2-KCTD14, NFE2, NHLH1, NIM1K, NKAIN3, NKPD1, NKX2-5, NNMT, NPAS1, NPB, NPEPL1, NPIPB2, NR1I2, NRIP2, NRN1, NTN5, NUP210, OVGP1, PALM, PALM3, PAX6, PCSK1N, PCSK6, PEAR1, PEBP4, PEG3, PEX11G, PITX1, PKD2L2, PLAC9, PLCB2, PLXDC1, PMFBP1, PNCK, POU4F1, PRDM16, PRELP, PRKCQ, PRSS33, PTPRCAP, PTX3, RASD1, RASL10B, RASL11A, RBPMS2, RCOR2, REP15, RGR, RGS10, RGS4, RHD, RIMBP3B, RNASE1, RPL3L, RPRM, RPS10-NUDT3, RSPH9, RTBDN, RTN4R, RTN4RL1, SAA1, SALL4, SCN7A, SEC14L5, SERPINA3, SERPINF1, SFTPC, SH2B2, SIM2, SLAMF8, SLC12A5, SLC18A2, SLC24A2, SLC29A4, SLC2A4, SLC2A6, SLC38A3, SLC43A1, SLC44A3, SLC7A9, SMIM10L2B, SMIM11, SNX22, SOD3, SPACDR, SPAG4, SPATC1, SPINT2, SPON2, SSC4D, SSX2, STAC2, STX1B, SYN2, TBC1D28, TBC1D3C, TBX19, TCP10L, TEX22, TLCD4-RWDD3, TM4SF20, TMC6, TMEM145, TMEM151B, TNNI1, TNNI3, TPPP3, TRIM6-TRIM34, TRIM63, TSPAN10, TUBB4A, TYW1B, UCN, USP2, UTS2B, VIL1, VSIR, WDR86, WNK2, WNT10A, WNT10B, XKR4, ZIC2, ZIC5, ZNF284, ZNF358, ZNF404, ZNF607, ZNF716, ZP1
Column: JCMM-27-1806-s002.xls-shRNA_SNHG1_VS_CTR_UP-Gene_name
Caption: control cells, there were 558 upregulated and 538 downregulated genes in SNHG1‐deficient cells (Table **S3**)  Table S3  Click here for additional data file

Paper: PMC10315853 (part 3 of 3)
